Paper: PMC6599340
Source: Rummagene, which extracts columns of genes from supplementary tables. Genes are given as human symbols even where the study used another organism, and not in the table's order.

Column: 12885_2019_5858_MOESM2_ESM.xlsx-Layer_1-gene_id
Caption: Biological layer analyses allow us the molecular and immune characterization of tumors [**2**]  Table S2. Genes that define each layer. (XLSX 43 kb)
Genes (70): GPR15LG, CYP4F8, HPGD, HMGCS2, SCNN1B, SPTSSB, ATP1A4, DEGS2, PSCA, S100P, RHBG, S100A7, ELF5, RNF128, CYP4B1, UPK3B, GGT6, PI3, VSIG2, SGK2, KRT6A, CYP4F22, GPX2, WSCD2, FAM3D, SCUBE2, PADI3, BMP3, PM20D1, CYP4F12, BHMT, EMX2, UPK1A, KLK10, CRTAC1, KRT14, GABBR2, SLC9A2, SLC30A2, GRHL3, VGLL1, BTBD16, CTSE, SPINK1, KLHDC7A, TMPRSS2, FAM3B, ACOXL, UPK1B, BCAS1, BNC1, SCNN1G, SLC9A4, DSG3, SLC14A1, SNX31, KRT20, TOX3, UPK3A, KRT6C, CACNA1D, PLA2G2F, KRT6B, UPK2, HMGA2, CASQ1, DHRS2, KRT5, HNF1B, TNNC1

Column: 12885_2019_5858_MOESM2_ESM.xlsx-Layer_2-gene_id
Caption: Biological layer analyses allow us the molecular and immune characterization of tumors [**2**]  Table S2. Genes that define each layer. (XLSX 43 kb)
Genes (81): DPT, NNMT, GAS1, HSPB7, ADAMTS16, LRRC15, GXYLT2, CNN1, PRUNE2, FN1, HTRA3, HS3ST3A1, FNDC1, APCDD1L, CASQ2, SGCD, POSTN, LILRB4, PCP4, COLEC12, CILP, PTGS1, ACTG2, MFAP5, CCL19, CCL18, COL10A1, SYNDIG1, AEBP1, IL6, SSC5D, PRRX1, CCDC80, AHNAK2, SFRP2, SFRP1, OGN, ADAMTS12, SFRP4, CTHRC1, SERPINA3, GREM1, CCL21, GALNT17, COMP, CNTN1, CHI3L1, TNFAIP6, ANXA10, CPXM1, CSDC2, ADGRD1, ADAMTS2, FAP, FLNC, CD163, PLN, PDLIM3, PLPP4, MMP9, RSPO3, PTGIS, P2RX1, CHRDL2, DES, ACTC1, VSIG4, KIAA1755, FMO1, GFPT2, ISLR, ROR2, BNC2, NCAM1, EFEMP1, FIBIN, SULF1, GPC6, COL11A1, ARSI, PTGER3

Column: 12885_2019_5858_MOESM2_ESM.xlsx-Layer_3-gene_id
Caption: Biological layer analyses allow us the molecular and immune characterization of tumors [**2**]  Table S2. Genes that define each layer. (XLSX 43 kb)
Genes (63): CD209, INHBA, KSR2, IGF2BP2, OSBPL6, EEF1A2, LILRB2, L1CAM, ADIRF, CXCL9, IL2RA, FAM20A, HSD17B2, AGR2, CXCL11, SAA1, MELTF, LILRA6, FCGR1A, MS4A4A, MARCO, CMKLR2, FCGR3A, PTPRR, GBP5, MUC16, CYP3A5, ZBED2, CLMP, CLCA4, ANKRD29, DPP4, TLR8, CD109, FOXA1, CD38, XIRP1, MT2A, CCL15, GZMB, HS6ST3, FPR1, TNC, AOAH, VSNL1, RUBCNL, LILRA5, IDO1, GDPD2, C1QB, IL7R, HK3, PDCD1LG2, ALDH1L2, RAMP1, TENM2, S100A8, CXCL10, UGT1A1, CXCL13, SLITRK6, INA, KANK4

Column: 12885_2019_5858_MOESM2_ESM.xlsx-Layer_4-gene_id
Caption: Biological layer analyses allow us the molecular and immune characterization of tumors [**2**]  Table S2. Genes that define each layer. (XLSX 43 kb)
Genes (69): CCN4, PKDCC, LGALS4, C1QA, LRFN2, PTHLH, FUT9, FOXQ1, SYTL5, CCL4, TIPE3, TFF1, KRT7, FPR3, RBBP8NL, GATA3, CADM3, SLIT2, FSTL4, TWIST1, SLC44A4, PLIN5, AOX1, C1S, SRCIN1, FABP6, SIGLEC7, KRTAP5-9, PPARG, NCKAP1L, C3AR1, TM4SF19, IL21R, MUC2, SPHK1, PCOLCE2, IGSF21, PCSK9, SLC22A3, MAOB, SHISAL1, DCLK1, UCHL1, MT1M, GOLT1A, ERN2, ALPK2, CLEC4E, MMP3, BCL2A1, UGT1A6, GABRP, POF1B, C1QC, LAMA1, TBX3, SLC16A1, SULF2, GNG4, CCSER1, EVPLL, CYBB, DOCK2, CPA4, ACER2, CALB2, BACH2, IL12RB2, RGL3

Column: 12885_2019_5858_MOESM2_ESM.xlsx-Layer_5-gene_id
Caption: Biological layer analyses allow us the molecular and immune characterization of tumors [**2**]  Table S2. Genes that define each layer. (XLSX 43 kb)
Genes (119): TWIST2, ADAMDEC1, ITK, ASPN, CHI3L2, AQP9, CXCL12, CLEC10A, FAM180A, PTGFR, ITGA11, RGS4, DDR2, HGF, CD79A, CD84, GZMK, SAA2, PTPN22, RFLNA, SRPX, TNFSF13B, VNN1, CSF3, MOXD1, GNLY, RRAD, LAG3, TAGLN, MN1, WDFY4, CR1, CES1, PTPRC, SIGLEC1, GZMH, MRC1, CCL11, RGS1, SPEG, FPR2, MSC, PTPRD, FMO2, ZFPM2, CD48, LTF, LILRB5, PDCD1, C4A, GLI2, COL5A1, ADGRE1, ADAM12, TMEM150B, KLRD1, GZMA, SERPINA1, CCL3, CXCL2, LYZ, SLAMF1, COL1A1, NKG7, MEOX2, GEM, P4HA3, IGF1, NCF1, FOLR2, TGFBI, UBD, EMILIN1, CRYAB, CCL4L2, FGF7, OMD, THBS2, COL1A2, NAV3, HAS1, PTGDS, DCN, ALOX5AP, IRF8, PLA2G5, NEGR1, FXYD6, ANGPTL1, CCL13, JCHAIN, PLXNC1, RHOH, FHL1, MNDA, C7, PLXNA4, NTN1, COL3A1, PLA2G2D, CPA3, CPXM2, FGL2, SORCS2, COL16A1, THBS4, ZBP1, PCSK1, CD70, FYB1, PRF1, IL12RB1, SLAMF6, ANK2, CHRDL1, CST7, CCL8, FLRT2, HSPB6

Column: 12885_2019_5858_MOESM2_ESM.xlsx-Layer_6-gene_id
Caption: Biological layer analyses allow us the molecular and immune characterization of tumors [**2**]  Table S2. Genes that define each layer. (XLSX 43 kb)
Genes (115): CAPS, TMEM45B, PKD1L1, SERPINB3, CGN, CYP2J2, SPRR2D, TRIM31, VIPR1, ZNF737, MAL, TGM1, CYP1A1, SPRR1B, LGALS7, GDPD3, CNGA1, OR13A1, CACNA1I, PRAP1, ADH6, GBP6, TEKT5, TRHDE, FGFBP1, KRT16, SERPINB2, TJP3, LAMA3, CNTN3, CECR2, MSX2, SEMA5A, SERPINB4, PVALB, ERP27, CAPN8, KRT81, PALM3, CXCL5, SAXO5, SHH, FOXD1, ACSM3, TH, POU5F1, LGALS7B, ERICH5, PGCKA1, HEPHL1, GSDMC, ANXA9, ALDH1L1, MTUS2, SERPINB7, ZBTB7C, GDF15, DSC3, PTCHD1, FOXJ1, FA2H, ELF3, REEP6, ADGRF1, BICDL2, TAC3, RGS20, SYT8, TRPV6, KIF5C, BEND5, TESC, BAMBI, KLF15, SH2D5, SCN5A, EVX1, SLC5A7, IL20RB, KLK6, PNMT, PRR15L, TLE2, PPP1R9A, PRR15, MYCL, SPRR2A, PTPRZ1, NHERF4, TBX2, MYCN, FAM174B, SIGLEC15, UGT1A9, CAPN13, CDH26, SNCG, S100A5, PCP4L1, TSPAN8, MUC20, PPP1R3C, EPS8L3, CDH23, ZBTB8B, ATP10B, ENTPD3, SERPINB13, FREM2, NAALADL2, HID1, HS3ST6, FBP1, TLE6, MFAP3L

Column: 12885_2019_5858_MOESM2_ESM.xlsx-Layer_7-gene_id
Caption: Biological layer analyses allow us the molecular and immune characterization of tumors [**2**]  Table S2. Genes that define each layer. (XLSX 43 kb)
Genes (102): CD22, ADH1B, STUM, LRRC2, NTRK2, MYH11, CTSG, SYNM, GREM2, BCHE, ZBTB16, ADCY5, CCL14, PLP1, PDE1A, PDZRN4, LMOD1, LRFN5, XPNPEP2, RANBP3L, SPIB, PYGM, HPSE2, LCN10, DTNA, TNXB, ECRG4, SPON1, KCNK3, PI16, PLA2G2A, APOD, ABI3BP, MGP, SELP, F10, CA9, LEFTY2, NTRK3, KCNMB1, MFAP4, PSD, NAP1L3, PRELP, HAND2, GATA5, GSTM5, FAM107A, REEP1, PODN, MYLK, BLK, MS4A1, C16orf89, FCER2, SCARA5, SORBS1, HLF, MMRN1, ELN, ATP1A2, ADAMTS8, TPSB2, PLAC9, SMOC2, KCNMA1, ACKR1, GFRA1, RBFOX3, RBM24, HIF3A, ADRB3, RYR2, AFF3, VIPR2, CDO1, FXYD1, AGTR1, NOVA1, ADAMTSL3, TCEAL2, PGM5, MYOCD, ABCA8, CCN5, SYNPO2, LMO3, NTNG1, ITGA8, SGCA, SLC2A4, TMEM100, CR2, MRGPRF, PDZRN3, DIO3, BHMT2, TMEM35A, DACT3, KCNH2, FAIM2, ADAM33

Column: 12885_2019_5858_MOESM2_ESM.xlsx-Layer_8-gene_id
Caption: Biological layer analyses allow us the molecular and immune characterization of tumors [**2**]  Table S2. Genes that define each layer. (XLSX 43 kb)
Genes (81): MYT1, LYPD6B, CXCL17, CDKN2A, MPPED2, FADS6, PIGR, POU3F1, MAOA, SEMA6A, CYP4F11, EPN3, SPRR1A, TMEM184A, OXGR1, SPAG17, UGT1A10, AKR1C3, BMP7, KRT13, CAPNS2, B3GNT3, PTK6, TSPAN1, FGFR3, GPR37, ARL14, AKR1C1, TMPRSS4, EPHX3, UGT1A8, ABO, CHP2, GPRC5C, IVL, SACK1C, PLA2G4F, DUOXA2, MSMB, SLC15A1, ATP2C2, SLC7A4, SOX21, FUT6, IRAG2, BAIAP3, TP63, ADRB1, AKR1C2, ABCA10, RADX, CYP4F3, LRATD1, DQX1, FXYD3, SPRR3, ADH1C, PLCH2, TNNI2, IYD, PLA2G10, MMEL1, DUOX2, HAS3, BNIPL, CYP24A1, PNCK, GJB4, RAP1GAP, HS6ST2, NSG1, PTPRQ, AADAC, ST6GALNAC1, CAPN14, GSTA1, CD274, ACSBG1, CEACAM7, CBY2, ZG16B

Column: 12885_2019_5858_MOESM2_ESM.xlsx-Layer_9-gene_id
Caption: Biological layer analyses allow us the molecular and immune characterization of tumors [**2**]  Table S2. Genes that define each layer. (XLSX 43 kb)
Genes (75): KRT17, BTNL9, MMP10, AKR1B10, S100A2, RHCG, CALML3, SULT2B1, HOXD11, IGDCC3, MMP13, CA4, ARHGEF4, DSC2, ABCA12, DHRS9, SOX15, CASP14, MUC4, SBSN, F3, S100A9, MAN1C1, SGSM1, TMEM45A, XDH, CALML5, COL17A1, MYEOV, SCEL, TREM1, MMP1, LONRF2, KLHDC7B, CCL20, KRT1, KRT78, KLK11, SERPINB5, RNASE7, PDZK1IP1, TMEM163, SDR16C5, FAT2, SH3RF2, IL36G, SLPI, GSTM2, CTTNBP2, PGLYRP4, BARX2, PDE9A, SACK1A, DSP, PPP4R4, PKP1, AIM2, CFAP251, LAMC2, ENTREP2, GLB1L2, NRG1, CLCA2, KRT4, HES2, S100A12, AREG, CXCL8, PPP1R14C, EREG, GJB2, CXCL1, CDH3, FREM1, LY6D

Column: 12885_2019_5858_MOESM2_ESM.xlsx-Layer_10-gene_id
Caption: Biological layer analyses allow us the molecular and immune characterization of tumors [**2**]  Table S2. Genes that define each layer. (XLSX 43 kb)
Genes (139): LILRA3, HDAC9, PCSK5, P2RY10, TFEC, CD7, MAMDC2, LUM, CYP1B1, PLAAT4, GATA6, TNIP3, MT1E, CXCL3, IFIT1, CDH2, CD3D, ALDH1A1, LAMP5, DPYD, CYS1, NFE2, CD69, CD3G, F13A1, PCDH7, TPSAB1, HSD11B1, TRAT1, ARSJ, DIO2, SERPINE2, ST8SIA1, ST6GALNAC5, DOK5, JAKMIP1, VNN2, LY9, VCAN, MSLN, CSF2RA, PALM2AKAP2, CTLA4, TBX21, PYHIN1, IL24, IGF2BP3, IRF4, TENT5B, ASB2, P2RY6, SUGCT, APOE, CCL5, NUDT11, UBASH3A, S100B, ZFHX4, KCNJ12, CD2, MT1G, GZMM, BICC1, MMP12, ICOS, PI15, SECTM1, PTPRN, COL8A1, PDLIM4, PTX3, C3, CAMK2A, CD8B, STAC, TOX, CCR2, ZNF683, EVA1A, CD5, EGR3, FBLN2, RGS9, CLEC4G, NGFR, TLL1, HPSE, TGM2, LAX1, CD3E, POPDC1, MMP11, SLC19A3, RGMA, ADAMTSL1, CLEC5A, ACOX2, CD8A, WNT11, FCRL5, SIT1, MATK, LRRN2, ZNF831, GPR171, CXCR3, IGFBP5, MEDAG, CXCR5, RHOF, JPH2, B4GALNT1, SH2D1A, FCN1, ITGBL1, KIRREL1, GLIS1, RASSF9, TBX1, MEFV, F2RL2, KLHL4, ANPEP, DNASE1L3, TIGIT, TFPI2, SV2B, CCDC8, OSMR, MMP7, DEPDC7, ADGRG5, THEMIS, PNMA8A, CYP26B1, BCAT1, SEMA3A, KCNQ5, GNAO1

Column: 12885_2019_5858_MOESM2_ESM.xlsx-Layer_11-gene_id
Caption: Biological layer analyses allow us the molecular and immune characterization of tumors [**2**]  Table S2. Genes that define each layer. (XLSX 43 kb)
Genes (119): PACRG, ATOH8, SH3GL2, PLCH1, SMTNL2, SIGLEC12, C1QTNF7, CRISP3, COL9A1, CCDC183, ALOX15, SAMD11, SOX9, ITLN1, PLEKHS1, MYRIP, CRYM, FBLL1, ARHGAP6, KRT9, ALKAL1, FOXH1, NPTXR, PPP2R2C, SLC4A4, POPDC3, GPC3, VWA5B1, SLC47A2, DNAJB13, SOWAHA, SNAP91, PKHD1, TNFRSF18, GSTM1, ALDH1A2, TFF3, ARFGEF3, HTR1D, ANXA3, MYBPC1, ENTREP1, SULT1E1, SCN11A, C9orf152, LIPC, EPHA7, AQP7, CXCL14, DCDC2, SBK1, AZGP1, ZNF114, SLC38A5, KCNG1, DOCK3, TNNT1, CTSV, GPLD1, ENPP5, ZNF486, AR, PLCB4, ABCA6, MFSD6L, GAS2, SPP1, PPP1R14D, RPRM, CLDN3, HS3ST5, RIMKLA, IL1R2, BMPR1B, PPP1R1B, B3GNT4, FAT3, IFI27, SLIT3, UGT2B15, PLCE1, ERBB4, NALF2, PLIN4, MACROD2, PDE10A, PACSIN1, COL7A1, CAPN9, SRMS, UGT2B7, CRACR2B, POU2AF3, BMP5, GAL, ABCA9, DLG2, CIMAP3, GASK1A, IGF2, OSR1, CDSN, AMOT, ESRRG, SLC6A4, TMEM178A, LEAP2, CSF2, PROM1, CDA, SYT12, IHH, C10orf105, NCMAP, BBOX1, SLAIN1, LIN7A, NRXN3, CPAMD8

Column: 12885_2019_5858_MOESM2_ESM.xlsx-Layer_12-gene_id
Caption: Biological layer analyses allow us the molecular and immune characterization of tumors [**2**]  Table S2. Genes that define each layer. (XLSX 43 kb)
Genes (144): TMEM59L, AARD, CPEB1, TCL1A, ADRA2A, PRND, DMD, PDE1B, GNAZ, SCG2, PCDH9, CNR1, ADCY2, PPP1R1A, CLDN11, CPED1, SELE, COLGALT2, GRIK3, PDK4, ITIH3, GFRA3, TCF21, AGT, ENPP1, EYA1, NEXMIF, NALCN, NBEA, PRIMA1, MAPK4, COBL, PEG10, DACT2, CNTNAP2, COL4A4, RADIL, SOX10, TUBB2B, CKMT2, GALNT15, COL4A3, ZNF385D, AMPH, PRDM6, MASP1, PPARGC1A, SSTR1, SPSB4, GRIK5, SYBU, CA3, TACR2, HDC, COL21A1, ADCYAP1, NUDT10, PLIN1, FOXP2, SNAP25, SCUBE3, RNF150, PIP5K1B, TBX4, CACNA2D1, TACR1, EPDR1, LSAMP, TNS4, CD19, TMEM108, PDGFRL, LYVE1, CRLF1, HUNK, OLFM1, PRDM16, ROR1, IGSF10, CD79B, PCDH10, STK33, VSTM2L, KCNK2, TCN1, CAPN6, CLSTN2, PHYHD1, DIRAS1, TSPAN7, GJB6, PHYHIP, NPAS3, GJB5, GPM6A, NR3C2, TAFA5, VTN, DDIT4L, PDE1C, RGS11, CYTL1, NPTX1, SORBS2, KL, ACTN2, NEURL1, RBPMS2, PLCXD3, ACSS3, NR4A3, INSYN1, ST6GAL2, NCAM2, GNAL, RGN, VPREB3, SBSPON, ZDHHC15, LRRC17, MEOX1, TBX5, FGF9, NECAB1, PALM, FGF14, CIDEC, PEG3, GPIHBP1, RELN, STXBP6, PLA1A, SORCS1, MKX, PLAAT5, PRKG1, NRXN2, ANO5, MS4A2, NLGN1, ANXA8, TMEM130, GALNT16, PDZD4

Column: 12885_2019_5858_MOESM2_ESM.xlsx-Layer_13-gene_id
Caption: Biological layer analyses allow us the molecular and immune characterization of tumors [**2**]  Table S2. Genes that define each layer. (XLSX 43 kb)
Genes (60): ALDH3B2, CEACAM5, KRT80, MYH14, DUOXA1, AQP3, GPR87, CKMT1B, SYNE4, A2ML1, OVOL1, MACC1, PROM2, CDH1, NCCRP1, KRT23, ANXA8L1, MAB21L4, PRSS8, NIPAL1, TMEM40, SLC39A2, LYPD3, EHF, MISP, NECTIN4, KRT15, C1orf116, CLDN4, GJB3, LIPH, TINCR, TRIM29, RASEF, C19orf33, PRSS22, KRTCAP3, KRT19, CYSRT1, MAL2, SOWAHB, FUT3, RHOV, EPCAM, KCNJ15, SACK1E, S100A14, PADI1, CERS3, CBLC, LCN2, VTCN1, CEACAM6, CKMT1A, IGFL1, ADGRF4, ITGB6, CXADR, ZNF750, RAB25

Column: 12885_2019_5858_MOESM2_ESM.xlsx-Layer_14-gene_id
Caption: Biological layer analyses allow us the molecular and immune characterization of tumors [**2**]  Table S2. Genes that define each layer. (XLSX 43 kb)
Genes (9): NLGN4Y, USP9Y, KDM5D, DDX3Y, EIF1AY, RPS4Y1, TMSB4Y, ZFY, UTY

Column: 12885_2019_5858_MOESM2_ESM.xlsx-Layer_15-gene_id
Caption: Biological layer analyses allow us the molecular and immune characterization of tumors [**2**]  Table S2. Genes that define each layer. (XLSX 43 kb)
Genes (9): CACNG4, PSORS1C2, RSPO4, CLIC3, FCRLB, SPMIP8, ZNF488, SLC1A6, SLC6A2

Column: 12885_2019_5858_MOESM2_ESM.xlsx-Layer_16-gene_id
Caption: Biological layer analyses allow us the molecular and immune characterization of tumors [**2**]  Table S2. Genes that define each layer. (XLSX 43 kb)
Genes (125): FASLG, RPS6KA6, GATM, HCAR1, AKR1B15, KREMEN2, TDO2, DMBX1, PLAC8, DACH2, CXCL6, IL36RN, PWWP3B, GSTM3, HKDC1, B3GAT1, AIFM3, G0S2, MT1H, GPC2, AMZ1, CFAP91, HOXA13, MARCHF4, KYNU, MCOLN3, CIITA, ABCA4, RAPSN, SLC27A2, PHEX, ADAMTSL4, KRT12, DLX6, ZNF334, CASKIN1, IFI44L, MSI1, ROBO2, GABRB3, SLC16A9, WNT7A, PTGDR2, IFI6, CCL7, HOXB8, DRD1, REG4, CFB, HOXB5, TDRD5, CTNND2, KIF1A, RHEX, KCNH4, SLC10A6, RP1L1, DUSP15, KLRC2, NDNF, FOXE1, GCNT3, PSD2, LAMB3, PCDH19, PPP2R2B, SLC6A14, PRKCQ, CCL3L1, CNTNAP3, GJB1, C5orf46, RSAD2, DIRAS2, GCNT4, ANK1, MYEF2, SULT1A2, C6orf141, LYLDT1, STK32A, GJA3, ADAMTS19, LUZP2, CCR7, RAET1L, RIPPLY3, IGFBP6, KLRC1, CD1A, KRTAP5-8, STX19, TCHH, SCIN, IFNG, TRPM5, SLC8A2, TMEM171, CDX2, SFN, NT5E, TNFSF9, RGS6, ZNF626, CCNA1, NMU, EPHA10, IL9R, KRTAP5-10, SLAMF9, KLC3, ONECUT2, KCNH8, ADRA2C, UCN2, CPNE4, ZIC2, SYN2, RYR1, SP6, HSPA4L, NOX1, SLC13A3, FLG, TMEM139
